Gene lists read by software from the paper's tables and supplementary files (Rummagene). Names were converted to human gene symbols, whatever the organism studied; row order is not kept.

Genes (6): GAPDH IL6 CASP1 CASP5 SLC2A1 IL17A
Column: NIHMS2136639-supplement-1.pdf-0-Gene

Paper: PMC12879912
